Paper: PMC4266657
Gene lists read by software from the paper's tables and supplementary files (Rummagene). Names were converted to human gene symbols, whatever the organism studied; row order is not kept.

Column: pone.0115205.s002.doc-0-Splicing_Factor
Caption: 3′ end of intron 6, and the 5′ end of intron 7 (Fig. 6, **S2 Table**)  Binding sites of proteins shown to affect SMN2 exon 7 splicing. SMN2 exon 7 and 50 nts of the upstream and downstream introns were considered for this table. A depiction of the binding sites is shown in Fig. 6. R = G or A; Y = C or U; W = A or U; N = A, G, C or U; K = U or G; S = G or C; D = A, G or U; M = A or C; H = A, C or U; V = A, C or G; B = G, C or U.(DOC)  Click here for additional data file
Genes (8): SRSF1, SRSF2, SRSF3, SRSF5, SRSF6, SRSF7, SRSF9, TIA1
